Source: Rummagene, which extracts columns of genes from supplementary tables. Genes are given as human symbols even where the study used another organism, and not in the table's order.

Genes (844): KIF18B, ORC3, SMTN, PSMB6, POLR2B, RPS11, TICRR, CALML5, NOL10, TXN, CPSF1, TP73, POLR2A, KIF2A, FUBP3, KHDRBS1, ACTL6A, RBM8A, FEN1, ZKSCAN4, KPNA2, TNPO1, CDC26, S100A11, NMD3, CDC16, OTUB1, KRT1, PSMD2, DDB1, VDAC2, PMP2, DMBT1, ZNF326, CDC42EP1, RPRD1B, YWHAQ, SSBP1, DDX42, EWSR1, RBM15, CENPB, AKAP8, RAB7A, PSMA7, FLII, ZNF281, DDX47, APMAP, PDLIM7, SF3A1, EIF4B, TTN, DRG1, TBX3, RPS27, TPR, APRT, SPINDOC, MEN1, DNTTIP1, TASOR, SETD2, ARID3B, JUP, BRCA2, BTAF1, DPF2, MIF, INTS12, MAP2K2, HNRNPD, HNRNPM, PBX3, CAPZA2, AGL, SRSF1, DYNC1I2, ZEB2, ORC5, U2SURP, YWHAE, TUFM, WDR5, GTSE1, GPI, SMARCAL1, EEF2, PRDM16, PCGF1, KRT8, XRN2, LUZP1, RING1, SCYL2, SF3A3, MBD3, KRT5, SNRPD2, RACGAP1, ATP5F1A, RPS25, RPL29, IPO7, SON, IRS4, RPRD1A, ZNF768, SNRNP200, RPL31, PCBP1, HSPD1, PRMT1, EEF1B2, CDKN2AIP, ELL, CLTC, EIF4A3, PAF1, AHCY, DHX15, CSE1L, RPS2, RPS20, HRNR, KIF20B, PLEC, RALY, INTS1, EPRS1, RPL7A, UHRF1, KRT16, HDAC2, RPL12, RFC3, CSTA, H4C1, CHERP, INTS2, SUPT5H, EPS8L1, LRWD1, MATR3, UBAP2L, YWHAH, PPIB, INTS13, S100A6, PSMA6, PABPN1, ARHGDIA, POLR2E, DSC1, SAFB, HNRNPAB, ZNF362, MLF2, NOP58, ALYREF, MGA, ZMYM2, WRNIP1, DNAAF10, RNH1, SKP1, SMARCE1, RPL13, TTC1, HSPA8, RPL21, UBL4A, RPL3, SENP5, P4HA1, ZFR, CAP1, CALR, UBA1, HNRNPF, TCP1, RNF2, ZNF687, LONP1, YARS1, SENP1, MPG, CSTF3, CHEK1, RAVER1, RNPS1, ICE2, GCN1, MAX, VIM, DENND5A, BRMS1L, RPS24, TRA2A, CLIC1, NSMCE3, DDX1, L3MBTL2, DACH1, TEX10, ZC3HC1, RPLP2, RACK1, PPP1CC, PRDX6, KRT14, ACSL1, CCT8, GPR22, PRDX1, DYNC1H1, MIDEAS, GEMIN6, MECOM, MDC1, RPL8, SUPT16H, CALU, TAF1, PAXIP1, RPL32, ANXA6, RCOR1, KIF16B, TRIM28, PATZ1, RANBP10, GPRASP2, PCNA, NTHL1, ZNF516, RPL15, HSPA4, INTS4, GTF3C2, RPL10A, LYZ, DLST, PHGDH, OBI1, SF3B2, SLC25A11, MYSM1, CHD1L, VRK1, COX17, PAICS, MYH9, OTUD4, HASPIN, MTREX, SLPI, LRRC40, HSP90AA1, HNRNPL, CMSS1, VPS72, PITPNB, S100A13, HLTF, SATB2, BRCA1, SRSF7, STIP1, SUPT20H, APOE, ZC3H15, MTA1, MYCBP, GTF3C1, TPI1, PTMA, RPS7, ENO1, RAD18, PFDN1, PTGES3, ATAD5, LIMA1, SLAIN2, RPL19, ZNF608, RFX1, CDC27, HAUS6, CAPZB, SALL1, INTS6L, ZEB1, SF3B1, ADNP, ILF3, ZNF439, PPP2R1A, PDIA3, CTNND1, SIN3A, NES, RPS19, NR2C2, NTPCR, UBE2S, SUGP2, FBL, ACTR6, EIF3L, BCAS2, LMNA, DIS3, RIF1, HOXB9, CHD6, EHMT1, POLR2C, TUBB4A, RPL24, RPL4, RBM4, RPS8, MCM7, PSMA5, MAP7D3, EXO1, RBM25, YWHAB, ILF2, ZNF655, CCT4, HIC2, NQO1, RPL23A, MTA2, DCLRE1A, ARHGEF2, SMARCB1, ELAVL1, PTBP1, SMC3, ZBTB35, S100A1, GATAD2A, RPS3A, ACTG1, SGO2, BCOR, NUP160, CSTB, CTSD, HLA-B, YWHAG, DDX20, MBNL1, TRMT10A, INTS10, TUBB2B, MSN, IKZF3, MCM10, INTS3, KRT10, TMSB4X, SNRPA1, UBR5, TMPO, SRSF6, PKP2, KHSRP, TKT, NUP93, TAF10, PRKDC, PFKFB3, SPEN, HSPE1, NACA, QSER1, ESCO2, CBS, DDX21, NABP2, S100A8, TBL1XR1, LUC7L2, ZNF638, RFC2, BAZ1A, GTF3C3, RRP1B, BRD4, PHF5A, TOP1, XRCC6, CBX3, SIN3B, MAP1B, ZNF629, RAB2A, LIG3, DOCK7, RANBP1, WDR18, TET2, RAD50, HADHA, RBBP5, H1-5, PKM, ZC3H18, SALL2, TXNDC5, PPM1B, RPL18, ARF4, PALB2, RCVRN, DSTN, UBTF, CACYBP, RPSA, SRP14, USO1, POLR2D, RNF40, NOLC1, ZNF772, TRPS1, WDR73, PFDN2, PGRMC1, HDX, HSPB1, RPL27A, WIZ, RBM14, INO80, REST, INTS8, ZKSCAN1, USP48, KRT2, TARDBP, SLTM, TERF2, ZNF146, RPL35, YLPM1, CCAR1, PFDN4, POLR2L, HELLS, AKAP9, ELAPOR2, ATP5F1B, LGALS1, HNRNPU, CDC73, YWHAZ, MCM2, MKI67, RCN1, SMC1A, ZNF384, CNBP, CLNS1A, KPRP, GNL3L, SPTAN1, SSRP1, PPP1CA, MSH3, DSG1, EFHD2, PDIA4, BPTF, GEMIN2, COTL1, PARP1, SPTBN1, INTS11, CKAP5, STK38, VEZF1, MSL1, WDR77, RPRD2, PBRM1, EP400, SNU13, VDAC1, STMN1, YY1, PHB1, ACO2, SRRT, RBM39, NCOR1, UBE2M, FIP1L1, RPS18, RPS16, BCLAF1, RPAP2, ATP5F1D, SMC4, RPS13, DDX5, SMC2, TUBB4B, SCML2, MTPN, SMARCD1, POLDIP3, ZDBF2, ACOT7, MYH10, ZZZ3, SLBP, SETX, KRT77, INTS15, PRPF19, PPIA, SNRNP70, CCT7, CCT5, TRIP12, HCFC1, INTS6, EIF3I, HNRNPUL1, SMCHD1, SETD1A, TPM3, HNRNPK, HSPA5, RMI2, TUBB2A, LMNB2, ZNF318, MYBBP1A, DBN1, DLD, CLASP2, BLOC1S2, PHF12, EIF3D, RTF1, DDX17, ZNF787, HADHB, INTS9, TOP2A, TTF2, TUBB6, TUBB8, CHD8, ZNF644, AHDC1, SRSF3, KRT9, RTCB, TAF4, SMARCA4, DDX46, YPEL5, CMYA5, BARD1, BRAT1, CLPB, ZC3H8, DIDO1, CD44, RPS21, E2F7, ANAPC7, PRKCSH, SNRPD3, LARS1, TP53, GTF3C5, RPL6, ZNF391, RPL14, MCM3, RPS6, RNF20, CAPZA1, GAPDH, ZCCHC8, SFPQ, BRD8, CBX6, ACTB, ZNF536, ROCK1, DHX9, RFC4, MTHFD1, PDCD6IP, INTS7, SLC25A3, EIF2S2, NONO, NELFA, RPS3, PHF6, TMOD3, GTF3C4, HNRNPLL, MAPK1, HUWE1, MYL6, LRRC47, RPS14, S100A9, ORC2, RBBP4, LAS1L, SPIN1, POLR1A, SCN8A, CCAR2, SRRM2, CTSB, AHNAK, MCM6, CCT2, GSN, CSRP1, RUVBL2, ZNF609, EIF3A, FLNA, RFC1, GATA4, ZBTB5, RPL30, KPNB1, HNRNPA3, CCDC88A, SART1, FUBP1, XRCC5, BPIFC, GEMIN8, PARK7, TOP2B, RBM17, LDHB, TSLIG3B, SMARCAD1, BNC2, OGT, GTF2I, NUP107, PCGF6, CEP170, HNRNPH1, RMP64, CASP14, PPHLN1, MCM5, SCNN1D, ZMYND8, MDH1, RPL22, RPL7, RPL11, TUBB3, CCNB1, CHAMP1, DDX41, CAD, ZFHX4, CANX, EIF6, PDIA6, SFN, DMAP1, CCT3, DDX24, MDN1, EHMT2, CAMSAP3, ASH2L, CFL1, VCP, RAN, RPL18A, HSPA9, RPS28, SMARCD2, SMARCC1, PDS5A, HNRNPH3, RPL23, CGGBP1, SF3B3, EEF1D, ZC3H11A, RPL35A, CHD7, ZFP64, XRCC1, BRD2, SAP130, NPM1, ALDOA, SMARCA5, RCN2, PFN1, ATXN2L, TPX2, GSTP1, RAD21, LTF, NUCLEOLIN, NUMA1, TRA2B, EFHD1, POLR2G, CPSF7, CBX4, BAG2, API5, MSH2, SP2, URI1, RUVBL1, SCAMP3, TSHZ3, RBM10, HSP90B1, SMARCA1, CXXC1, STK38L, P4HB, PRMT5, ALB, ALG13, YEATS2, ANXA5, ERH, CAND1, SF3B4, VAT1, MAGED2, TAGLN2, FOXC1, MSH6, PFKP, HDAC1, CCT6A, NKRF, MCRS1, QDPR, AK2, GANAB, RPN1, H1-2, PRPF8, SHMT2, EIF2S1, RBBP7, MORF4L2, SYMPK, LUC7L3, HSPA2, BLTP3A, NDRG1, THRAP3, BID, RDH11, SP1, CASP8AP2, PTBP3, ZBTB24, MAGED1, RNF169, INTS14, DNAJA2, ZNF24, SAMD11, ZNF592, KMT2A, RNASEH2B, SRCAP, RYBP, GATAD2B, PSMD11, CD2BP2, WDR33, ZNF148, EEF1G, DNAJA1, STRAP, DNM2, PSPC1, ZBTB33, NKAP, MDH2, COPA, TCERG1, PELP1, RAB5C, RANBP2, SFXN1, EXOSC6, FASN, CHD9, PRR12, INTS5, TRRAP, LDHA, DEK, SND1, TUBB, TMSB10, CKAP2, RRBP1, MYO1C, ICE1, TERF2IP, EXOSC10, TIAL1, PGK1, RPL38, ARID1A, RPA1, LMNB1, KIAA1671, KDM1A, ZMYM4, RANGAP1, ANAPC1, MED17, CHD4, POLR2I, NPC2
Column: pnas.2318740121.sd01.xlsx-23-L061_Protein_Groups-Gene_names

Genes (880): PDCD6IP, ACTN4, TPR, SRCAP, STMN1, CAPZB, ELAPOR2, EIF3L, GTSE1, NME1, TARDBP, WRNIP1, TUBB, USP48, PCGF1, GATAD2A, YEATS2, GTF3C3, CBX4, CMYA5, PFN1, MAPK1, ANXA2, YBX1, CSTF3, POLR2L, ARHGDIA, STRAP, PSMA7, RPS21, NONO, BPIFC, GPI, MCM3, PPIA, NUMA1, PGRMC1, RPS25, POLR2C, ATP5F1A, RPS4X, INTS8, CGGBP1, DDX19A, RPL38, PITPNB, XRCC1, KRT16, SLC25A3, ATP5F1D, DDX39B, COTL1, RPL35A, YWHAE, S100A8, ZCCHC8, CAPZA1, CHD6, CCT2, PARP1, WDR18, COPA, UBA1, CLIC1, NUP160, DNAJA1, MYH9, CD44, POLDIP3, NDRG1, HSPB1, TRRAP, SMARCC1, GATA4, SNU13, UBAP2L, RPS16, LONP1, PCGF6, ICE1, INTS2, KPNB1, KRT31, DACH1, ZKSCAN4, NKRF, PAXIP1, BCLAF1, DOCK7, PHB1, RAB2A, PPP2R1A, NELFA, HSPA4, RPL32, ZMYM4, SIN3A, RFC4, ANAPC1, JUP, OTUB1, EIF2S3, DENND5A, DDX41, USO1, CTNND1, RPRD2, ZNF609, CCT6A, RPL23, MYH10, RPL30, RPS28, PBX3, VRK1, MDH1, RPS13, RFC3, TOP2A, ZBTB24, RPL19, ZBTB33, HRNR, RNH1, FIP1L1, RPA1, RBM4, RNF40, SF3B4, ZKSCAN1, INO80, MSH3, EFHD2, TTF2, RPL29, BTAF1, DDX21, PFDN4, SMTN, ORC2, MSL1, DNAJA2, EXO1, HASPIN, YLPM1, SMARCE1, YWHAZ, RFC2, EPRS1, CDC42EP1, ACTR3, KIF2A, PHF5A, COPG1, NTHL1, ARID1A, DSTN, RPS3, ZNF362, CLASP2, TUBB4B, MDH2, AHCY, ZZZ3, SP2, HNRNPLL, HAUS6, ANXA5, BNC2, HSPD1, H4C1, ROCK1, RPSA, CPSF1, GNL3L, HSPE1, RYBP, SUPT20H, ELAVL1, ZNF592, MCM2, NABP2, EEF1D, PFKP, NUP107, PRPF8, PCNA, ATAD5, SRRM2, HSP90AB1, SF3B2, CHD7, BRAT1, LYZ, CASP8AP2, TTN, SMCHD1, RPL11, ZNF146, SNRPD3, PDIA3, PTMA, SGO2, SNRNP70, HNRNPL, HMGB2, TRIM28, DIDO1, RDH11, ORC5, SCNN1D, FLNA, NR2C2, PRDX6, HNRNPA3, CCAR1, GEMIN6, DYNC1I2, PABPN1, FUS, HSPA2, OBI1, RBM15, SAFB, FOXC1, PRKCSH, CHD1L, ARF4, SRSF1, TUBB6, AKAP8, HELLS, RCOR1, DNM2, APMAP, TBX3, ZNF391, RNF169, KIF20B, TICRR, RAB5C, HNRNPH3, ZC3H8, MBNL1, RPL7A, SMARCD1, CSTA, CHAMP1, ZC3HC1, SNRNP200, SLTM, BRD8, TUBB8, SMARCD2, BRD2, KMT2A, RRP1B, KRT1, RAN, H1-2, S100A1, SUPT5H, POLR2D, L3MBTL2, VPS72, RBM8A, PRKDC, CTBP1, TPM3, IRS4, H1-4, SMARCA4, PFKFB3, ATP5F1B, KPNA2, KRT9, CALU, ZDBF2, STK38, P4HB, RCN2, CLTC, SMARCA5, SART1, RNF2, NKAP, PTBP3, HNRNPA1, HNRNPA2B1, RNF20, RPS7, PAF1, RPL7, STIP1, SETD2, SALL1, TXN, EP400, SNRPA1, INTS6L, SLBP, RPS3A, CPSF7, SKP1, BID, ZMYM2, CLPB, CTSB, SPIN1, MSH2, DDX46, RANGAP1, RCN1, MKI67, CKAP5, URI1, SENP3, RNPS1, MCM6, HIC2, INTS1, TASOR, ELL, SFXN1, RPS14, VCP, INTS4, NUCLEOLIN, ADNP, CAND1, EIF2S1, RPS8, S100A13, GTF3C5, GPRASP2, UHRF1, PRMT1, MIF, EIF4A1, SIN3B, CCT5, PCBP1, RACK1, BARD1, TCERG1, H1-5, DSG1, NES, TUBB3, SCAMP3, MCM7, SRSF7, NSMCE3, BAZ1A, YWHAQ, SF3B3, RBBP7, UBE2S, GTF3C4, NPM1, BRCA1, RAD50, RMI2, PSMD2, ACTG1, LDHA, MAX, PAICS, HLTF, TERF2IP, KDM1A, DBN1, POLR2B, RBM25, PRMT5, CDC26, ZNF148, TMSB10, SLPI, ARID3B, SSBP1, HNRNPH1, INTS6, SF3B1, RIF1, RBM39, TOP2B, SMC4, BRMS1L, CHD8, HCFC1, SSRP1, YWHAB, RPS18, NOLC1, RPL15, CHEK1, RPL10A, TBL1XR1, KPRP, CTSD, RPL14, NCOR1, MYCBP, ZNF439, RPS6, SFN, LRRC40, CDKN2AIP, HNRNPU, DLD, MAGED1, DHX9, ZEB1, INTS15, LUC7L2, RPL24, QSER1, RPAP2, MCM5, LIMA1, PKP2, KIF16B, SUGP2, HSPA5, FEN1, CAMSAP3, EXOSC10, PBRM1, BRCA2, CCT8, GATAD2B, TUFM, DCLRE1A, CHD9, MLF2, PYGB, ZNF608, TNPO1, MAP7D3, CBS, CENPB, ZFP64, BLOC1S2, HSP90AA1, API5, RUVBL2, CXXC1, WDR5, CACYBP, INTS9, AHDC1, GANAB, DDX17, ICE2, LRRC47, ZNF629, EIF3I, CMSS1, POLR2A, EHMT2, DYNC1H1, RBM10, ALDOA, SATB2, TSHZ3, CAPZA2, RPS20, CBX3, RFX1, INTS12, SETX, HLA-B, MGA, TTC1, MAGED2, MAP1B, GEMIN2, ZNF24, DMBT1, SRSF6, CSRP1, RRBP1, SPINDOC, CKAP2, CDC73, IKZF3, VEZF1, KRT2, XRCC5, TRPS1, TKT, XRN2, RPS24, SLC25A11, GEMIN8, TMSB4X, TPI1, PRPF19, HNRNPM, HNRNPK, TCP1, CCNB1, SMARCA1, CBX6, QDPR, XRCC6, RPL23A, HNRNPF, HADHB, PPP1CC, SMARCB1, TRMT10A, RANBP2, DIS3, PFDN2, RTF1, TMPO, ALYREF, RPL12, SON, ATXN2L, KIAA1671, CALR, INTS13, GTF3C1, BCOR, TMOD3, RPL8, GAPDH, SF3A3, RPL4, DMAP1, TXNDC5, ALG13, SENP1, EEF1G, THRAP3, PMP2, S100A6, FASN, TAF1, RAD21, ENO1, TPX2, HSP90B1, AKAP9, PSMA6, RBBP5, EIF3A, ZNF644, COX17, RPL18A, VDAC1, SMARCAL1, SHMT2, TRA2A, ACTL6A, KRT8, ZNF787, RBM14, HSPA9, CAD, PDS5A, TIAL1, ZMYND8, PPM1B, REST, PFDN1, RNASEH2B, OGT, DDX24, SLAIN2, CUX1, RALY, CCT4, MEN1, CLNS1A, RUVBL1, E2F7, ASH2L, TRA2B, TAGLN2, GTF2I, SMC2, CASP14, HADHA, SRP14, HNRNPD, INTS3, WDR77, EIF6, NTPCR, KHDRBS1, MATR3, GPR22, TUBA1C, RPS26, RING1, CFL1, MDN1, FBL, MTPN, MSN, SMC1A, DRG1, SENP5, SND1, CD2BP2, RPL27A, DDX5, NPC2, RANBP1, STK38L, MORF4L2, RAB7A, PHF6, YARS1, CHERP, NQO1, WDR73, TUBB4A, ZC3H11A, ACOT7, MPG, INTS7, FUBP3, IPO7, NACA, PPHLN1, MYBBP1A, SPTBN1, NMD3, PALB2, POLR2I, ARHGEF2, CDC27, POLR1A, RPL35, HUWE1, RPRD1A, RPL3, VIM, YPEL5, CDC16, ZC3H18, CNBP, RBBP4, ILF3, PHF12, PGK1, RPL18, PTBP1, PGAM1, PSMD11, DDX3X, SFPQ, ACSL1, PATZ1, RPL22, PPIB, MTA2, RPL31, DDX47, INTS14, SYMPK, RPS2, CCAR2, SMN1, GSN, OTUD4, INTS5, LUC7L3, DNAAF10, CALML5, EWSR1, ZNF772, PARK7, CAP1, MTA1, KHSRP, ZFR, ALB, RTCB, ESCO2, U2SURP, KRT14, UBL4A, SCN8A, PRDM16, EFHD1, RPS27, WDR33, TRIP12, LUZP1, MTREX, TAF10, MTHFD1, SAMD11, WIZ, SCML2, MDC1, BLTP3A, SRSF3, S100A11, SPTAN1, LARS1, RANBP10, YY1, RACGAP1, YWHAH, ACTR6, BCAS2, ZEB2, TP73, ZBTB35, MCRS1, TUBB2B, DDB1, FUBP1, PLEC, ZNF536, PRDX1, DEK, EHMT1, LMNB1, ZBTB5, DSC1, HNRNPC, POLR2E, RBM4B, ZNF687, PSMA5, AK2, CANX, PPP2CA, UBR5, ORC3, RBMX, DNTTIP1, MSH6, PHGDH, KRT10, MIDEAS, AGL, TUBB2A, INTS10, LDHB, RPL21, INTS11, RPL13, BPTF, CSE1L, TOP1, KRT5, S100A9, APOE, RFC1, PDLIM7, SAP130, MED17, RAD18, MYL6, ZNF638, SPEN, SF3A1, EEF1B2, APRT, CCT3, LTF, EIF2S2, PHF8, AHNAK, BAG2, RPL6, CCT7, PSMB6, MCM10, SMC3, PCBP2, ANXA6, RCVRN, NOL10, RPRD1B, UBE2M, PPP1CA, ACO2, FLII, NOP58, MAP2K2, EPS8L1, SUPT16H, ATP1A1, RPS11, HNRNPAB, NUP93, DHX15, HDAC1, ANAPC7, DLST, EIF4B, SRRT, LRWD1, POLR2G, ZNF655, YWHAG, GCN1, ZNF516, PDIA4, TAF4, LGALS1, ZNF384, PDIA6, ERH, LMNB2, ACTB, KRT6A, EXOSC6, EIF4A3, LAS1L, CHD4, ZNF318, SNRPD2, HDAC2, TERF2, TEX10, RMP64, ZC3H15, SP1, MYSM1, PTGES3, GNB1, HDX, PELP1, KIF18B, EEF2, RBM17, ZNF281, LIG3, SCYL2, UBTF, LMNA, SMARCAD1, RPN1, SETD1A, PKM, BRD4, RPS19, CSTB, GSTP1, TSLIG3B, GTF3C2, TET2, SALL2, MYO1C, DDX20, VAT1, VDAC2, CEP170, MBD3, PSPC1, EIF3D, ZNF326, ZFHX4, CCDC88A, DDX1, DPF2, ZNF768, HOXB9, KRT77, RPLP2, MECOM, HNRNPUL1, TP53, ILF2, PRR12, P4HA1, DDX42, RAVER1, HSPA8
Column: pnas.2318740121.sd01.xlsx-23-L061_Peptides-Gene_names

Genes (554): CCT6A, ELAPOR2, FASN, EEF1D, DDB1, MIDEAS, LMNB1, CEP170, PGK1, P4HB, MSH2, TUBB2A, MAP1B, EPRS1, SIN3B, CD44, PFDN4, GTSE1, LUC7L2, ATP5F1B, SETD1A, SFN, U2SURP, RNF2, GTF2I, ALG13, PPIB, HDX, NELFA, RBM4, SPTBN1, REST, RPL38, HSP90AA1, UBE2S, HSPA9, GCN1, CCAR1, ZZZ3, MBNL1, HNRNPF, HSPB1, ATP5F1A, HSPA5, INTS6, CCT2, ZBTB33, YEATS2, RING1, PALB2, RPS18, ZNF687, ZEB1, INTS6L, HNRNPUL1, PDIA4, PSPC1, PELP1, THRAP3, RPS11, ACTB, PCNA, RPS8, MAGED1, CSTB, RPL18, YY1, NMD3, PPM1B, PLEC, DPF2, CAMSAP3, NES, SMC4, RPRD1A, FLNA, PSMA5, VRK1, CSE1L, PARP1, KPNA2, NTPCR, GATAD2A, OGT, TAF4, EP400, XRCC5, ZFP64, HADHA, SALL2, DACH1, SRSF6, ZNF768, AHNAK, LMNA, POLR2C, DCLRE1A, MYL6, BPTF, RRBP1, RPL27A, FUBP1, MDH2, PRDX6, ALDOA, CAPZB, SNRPD2, SETX, PSMA6, INTS13, OBI1, DMAP1, ZC3H8, USP48, SMARCAL1, ZFHX4, RBM14, DDX1, PATZ1, PFDN1, SMARCA5, ANXA5, EIF3L, DDX5, TMOD3, NPM1, DNAJA2, PITPNB, ACOT7, SMARCE1, DNM2, SALL1, RPL35, BCLAF1, CCAR2, ZNF148, ZNF638, PTBP1, KPNB1, MTA1, TRA2B, HELLS, RUVBL1, SP1, SND1, CHD8, LAS1L, MATR3, RFC4, TSLIG3B, SF3A1, SGO2, MDC1, SUPT16H, HSPA8, S100A8, RNH1, MSL1, WDR5, HNRNPD, GATAD2B, INTS14, EHMT1, PRKDC, PBRM1, NUMA1, MCM6, AKAP8, TARDBP, CAPZA1, POLDIP3, CCT7, CHERP, TP73, BAZ1A, YWHAB, RFC2, LRRC47, RPS3A, EEF1B2, INTS1, LYZ, CBX4, UBTF, TUBB4B, NCOR1, TUFM, EIF3A, TUBB4A, CGGBP1, YWHAE, MSH6, VCP, TPR, ILF3, TET2, STK38, HSPD1, RBM15, MTHFD1, ZNF609, MGA, NKRF, RANBP10, RPL19, RPL7, RFC1, ZBTB5, POLR2B, ARID3B, STRAP, KPRP, S100A9, RPS14, CFL1, OTUD4, RBM39, YWHAQ, BCOR, DRG1, ZNF281, S100A6, DDX21, AK2, ACTL6A, CDC42EP1, PSMD2, PRPF19, EEF1G, CBS, HSP90B1, CASP14, SLPI, TCP1, GEMIN2, NACA, SENP1, BRD4, DYNC1H1, ZNF629, RPS27, TKT, ATAD5, SRSF3, CSRP1, CDKN2AIP, ICE1, RPS20, RPL12, CLTC, POLR2G, EHMT2, TPI1, H4C1, SNRNP70, INTS12, TUBB6, SUPT5H, GTF3C1, GPI, SF3B4, EIF4A3, DNAJA1, SRRT, INTS2, INTS7, POLR2I, INTS10, RPL3, SAP130, CCT3, HNRNPK, ACTG1, NQO1, KHSRP, PFN1, HNRNPH1, CENPB, SPEN, PKM, ELAVL1, RPS7, DDX17, SRRM2, RPLP2, NKAP, RPL29, FBL, AHCY, ARF4, ZNF24, POLR2L, ZNF326, RPS13, RPL21, FEN1, RCN2, ZNF592, CALU, DOCK7, PRDX1, CCT4, RPL11, CDC73, SETD2, HNRNPH3, RPS19, PDS5A, TOP2B, VDAC1, DSC1, CPSF7, TNPO1, TAF10, RACK1, RBM17, ZNF362, E2F7, UBA1, RPA1, MBD3, INTS3, RBBP4, TP53, SRSF7, RPL23A, RBBP5, MAP2K2, KDM1A, RBM10, RNF20, FUBP3, KHDRBS1, INTS4, TEX10, MSN, SMARCA4, ZMYM4, RPS3, CBX6, TSHZ3, CD2BP2, POLR2D, BRD8, CCT5, MYH9, RIF1, L3MBTL2, CAPZA2, SCML2, RAB7A, SKP1, YARS1, BRCA2, CSTA, INTS5, SMARCD2, RPL24, ENO1, BRAT1, API5, CAD, MYH10, ZNF318, SLC25A3, SLAIN2, RPL30, RAD18, CALML5, TUBB2B, SPINDOC, RPL8, SMC1A, RANBP2, PDCD6IP, TAGLN2, TUBB, NOL10, MKI67, RPSA, ALYREF, CKAP5, DLD, CDC26, HSPA4, APMAP, PPP1CA, TRPS1, CCT8, SMARCC1, RAD21, CSTF3, SMC3, XRCC1, RPS25, SMARCA1, ELL, SCNN1D, LDHA, DDX46, TMPO, RPN1, SNRPA1, MYCBP, SPIN1, RPL22, MIF, LDHB, ZNF608, SF3B2, YWHAZ, ZMYM2, TXN, GTF3C2, WDR77, GAPDH, HUWE1, CHD7, VDAC2, EEF2, ATXN2L, MCM10, CLNS1A, MYSM1, PCGF1, SIN3A, ZNF644, NOP58, CANX, SRSF1, FIP1L1, ERH, CAP1, RPS2, RCOR1, HIC2, NUCLEOLIN, MAX, DIS3, MCM7, MAPK1, PDIA6, NR2C2, CHD4, SFPQ, TPM3, GPR22, SCYL2, SMC2, MAP7D3, DDX24, IRS4, HNRNPL, RPL14, HNRNPM, ZDBF2, SNU13, RBM25, ZNF516, ANXA6, TBXT, SPTAN1, HNRNPAB, RFX1, ZEB2, RUVBL2, GTF3C5, PRMT5, RPL18A, NOLC1, ZNF655, PHGDH, SRCAP, PAICS, HNRNPLL, MDH1, RAN, PHF5A, DHX9, CACYBP, MTA2, INTS11, EIF2S2, DDX42, RPL7A, SCAMP3, MYBBP1A, CBX3, PHF6, LGALS1, HDAC1, TOP2A, RACGAP1, MDN1, SNRNP200, ZC3H18, SNRPD3, INTS9, ZFR, HASPIN, SUGP2, AHDC1, ADNP, RPS28, RPL6, DSTN, MORF4L2, PCGF6, ZBTB24, UBE2M, PTBP3, DIDO1, EXO1, SATB2, CDC27, PTMA, YWHAG, SLTM, PPP2R1A, INTS8, PCBP1, QSER1, VIM, POLR2A, VAT1, TMSB4X, RPL10A, ZNF146, HOXB9, NONO, PPIA, YWHAH, HCFC1, FOXC1, RPS6, EIF2S1, RPL4, PAF1, INTS15, ZMYND8, SF3B1, TBL1XR1, SMARCB1, SSBP1, GTF3C3, RAD50, TXNDC5, HSPE1, HNRNPU, TRIM28, PPP1CC, BNC2, POLR2E, ZC3HC1
Column: pnas.2318740121.sd01.xlsx-Perseus_nuclear_INTS11_vs_Mock-Gene_names

Genes (120): NUMA1, DDX21, INTS12, GTF3C5, LAS1L, MYCBP, SP1, YY1, SMC4, PELP1, HIC2, ZMYND8, WDR5, INTS7, RBM39, CAD, RCN2, SUGP2, DNAJA2, IRS4, CCT4, TRIM28, PCGF1, CCT5, MDC1, KHDRBS1, TUBB2A, INTS6, MTA2, INTS1, POLR2L, RING1, SETX, CSE1L, RCOR1, RAD21, MSH2, POLR2C, ZNF592, POLR2A, ELAPOR2, INTS4, TUBB2B, RPL38, INTS3, RAD18, CCT2, BRAT1, PRPF19, DDX42, ZNF629, INTS9, GTF2I, ZNF687, POLR2I, PPP2R1A, PATZ1, OBI1, INTS13, HNRNPL, DCLRE1A, INTS5, BRD4, RUVBL1, ZNF148, SF3A1, FEN1, TCP1, PDIA6, TUBB4A, CLNS1A, KDM1A, DNAJA1, POLR2B, NTPCR, SMARCE1, TSHZ3, INTS10, CCAR2, ZNF655, S100A6, CBX4, DSTN, POLR2E, ZNF362, SMARCA5, FIP1L1, TXN, TRPS1, HNRNPF, VRK1, INTS6L, ZNF609, TAF4, GATAD2A, POLR2D, INTS2, CCT6A, SMC1A, RUVBL2, PPM1B, MBNL1, SMC2, CCT7, INTS11, TUBB, GTF3C2, SMC3, ZDBF2, INTS14, CACYBP, GPR22, CHD4, TUBB6, RPL8, ZNF608, INTS15, CCT3, INTS8, SMARCC1
Column: pnas.2318740121.sd01.xlsx-Significant_Interactors-Unnamed_29

Genes (98): EEF2, CACYBP, BRAT1, RCN1, TMOD2, WARS1, XRCC6, GSN, PFKFB3, INTS13, TARDBP, SF3B3, PML, KRT10, REPS1, KRT1, CCT7, EIF4A1, RCN2, HSPA5, CAPZB, TMOD3, SPIN1, RUVBL1, ACTB, KRT2, MATR3, TUBB6, GRIP1, SCNN1D, ZNF146, YWHAZ, ACTG1, RBM10, HNRNPK, RIF1, CLNS1A, FSIP2, ARPC3, HSPD1, TRIM28, INTS11, VIM, ACTR3, H3C15, PCBP1, MAP1B, CSE1L, EEF1G, KIF3A, INTS9, WDR77, ZYX, ERH, YWHAG, PRMT5, STK38, RBBP4, HSPA8, CAPG, KHDRBS1, TUBB, KPRP, PKM, HNRNPL, CALML5, PRDX6, RUVBL2, PGD, VAT1, PAM, STAU1, CTSB, HSPA9, TMPO, KRT9, HNRNPU, SPINDOC, ALYREF, CALU, NPM1, NTPCR, WDR5, BLOC1S2, DNAJB11, NONO, G6PD, HSPA1L, HNRNPA2B1, PPP1CA, RRP1B, LDHA, KRT5, HRNR, YWHAE, PTBP1, EXD2, EIF4B
Column: pnas.2318740121.sd02.xlsx-20-L013_Protein_Groups-Gene_names

Genes (107): ERH, TARDBP, CAPZB, TRIM28, CALML5, ALB, NPM1, KPRP, GRIP1, HSPD1, PGD, RCN2, DDX17, WDR5, GSN, HNRNPK, PRSS1, NONO, YWHAZ, HNRNPU, PRDX1, EIF4A1, RUVBL1, RIF1, STK38, KRT10, RCN1, ACTR3, RUVBL2, KIF3A, HSPA1L, G6PD, KHDRBS1, SPINDOC, INTS13, CLNS1A, HRNR, VIM, H3C15, FOXO3, INTS11, EXD2, HSPA8, DNAJB11, PKM, NTPCR, VAT1, CTSB, EEF2, KRT5, PPP1CA, KRT1, HSPA5, MATR3, WDR77, LDHA, EIF4B, TUBB, TMOD2, ACTG1, TMOD3, PRMT5, PCBP2, RRP1B, CACYBP, HNRNPA2B1, TUBB6, HSP90AB1, SPIN1, CAPG, RBM10, PRDX6, YWHAE, CSE1L, ARPC3, ACTB, FSIP2, HNRNPL, ZYX, PFKFB3, TMPO, HSPA9, KRT2, WARS1, BLOC1S2, PCBP1, PTBP1, MAP1B, HNRNPH1, PML, SCNN1D, XRCC6, CCT7, CALU, EEF1G, REPS1, INTS9, ALYREF, KRT14, YWHAG, ZNF146, BRAT1, RBBP4, PAM, KRT9, SF3B3, STAU1
Column: pnas.2318740121.sd02.xlsx-20-L013_Peptides-Gene_names

Genes (345): NHLH2, GRM8, CD9, NSG2, EN1, ARG2, CRB1, SCN1A, RHBDL3, DRP2, B4GALT1, LRRC17, ALK, CFAP54, PRORP, BMPR1B, STK32B, IGFBPL1, PCDH1, LMO3, SLC12A5, GRM7, KCNIP1, PMP22, MYCL, COL3A1, GRIA3, TNC, CDKN2A, RGS17, FZD3, TMEM132E, GADD45A, UNC13C, GXYLT1, FKBP14, APCDD1, LIX1, MAPK10, KDR, SMIM18, PHF21B, SYT16, TBC1D1, HOXB9, TPGS1, SEMA5B, C7, LRRN3, POSTN, SORBS2, SUSD4, GABRA5, PDIA2, AP3B2, KLHL13, WDR49, CDH13, SLC4A10, ITIH3, SLIT1, GRIA2, PTPN5, PPP4R4, TRAPPC1, NEFH, XKR7, IQCJ, NRXN1, ADCYAP1R1, FOS, FRMD3, ATP8A2, DOCK6, DCX, NFASC, ATP1A1, TRPV1, UQCR11, BAALC, SALL1, GABRB3, RFX4, LTBP3, MN1, NKAIN4, RUFY3, PALMD, SYP, CADM3, NFIX, TMEM178B, BAIAP3, CFAP47, P2RX3, CNTN2, RAB3C, POU3F2, NRXN2, FSIP2, XKR4, GAP43, IGSF1, TENT5C, CCDC9B, SLC1A2, KCNMB2, NIPAL2, ASIC4, GABRA2, GRM5, CLVS1, ADAM33, ST8SIA3, SPARCL1, BRINP3, NPNT, RND1, RIMS2, ECEL1, DSP, GRIN2A, SVOP, SLX1B, ST6GALNAC5, PELI2, GPRIN1, INSM1, KIF21B, FOXO6, RPRM, CARD10, NKAIN1, ST18, SYN3, FOXJ1, GPX3, LRP8, SNAI2, ADGRG2, TMSB15A, HLA-DRB1, HEG1, SFRP1, MT-ND6, GNG3, PRR12, ARPP21, S100B, STOM, FUT9, TMEM151B, KIAA0408, ACTL6B, FOXC1, STMN2, SRRM4, SEPHS2, TAGLN3, CREB3L1, GADD45B, BRINP2, PAK3, DBNDD2, OLIG3, CYRIA, HPCAL4, OLFM1, PLPPR1, PTPRT, BTBD8, SPACA6, SCG3, CORO2B, SKAP1, RRBP1, SLC16A14, HMCN2, ABTB3, ELAVL4, DGKI, RBFOX1, SYNPO, RPLP1, NPHS1, SOCS2, TXNIP, DNER, NSG1, BHLHE22, CDK5R1, KLHDC8A, FBLN1, NOVA1, DNMT3B, GFRA2, CAVIN1, NPPA, ROBO2, FZD10, PCDH11Y, EHD2, CNGB1, ITGB4, LOX, CDK18, CAMKV, PPP1R17, TMEM196, TRIM56, FSTL4, CHL1, VSTM2A, EBF3, SLC17A6, ADAMTS16, TTYH1, CCDC124, LRRC7, PRRT2, OLFML2A, LOXL4, DIRAS2, TLE1, FN1, SCG2, POU3F1, LGI2, ZFP36, INSIG1, GLRA2, TUBB2B, PAPLN, MYT1L, GCNT1, PAK5, POU4F1, SHD, ADAMTS19, IGF1, ZDHHC22, SCN3A, MGP, SYT4, NDP, PDLIM1, SVEP1, KIRREL3, AJAP1, SPOCK2, LIN7A, DNAH9, TBC1D30, FKBP5, AMER3, CAMK2B, AMER2, PPFIA2, POLR2J2, JUNB, EGR1, CELF2, DCHS2, INHBB, SLC6A1, CPLX2, OTOGL, RBPMS, CLVS2, ELAVL2, EIF3C, PLSCR1, MAP6, ETS1, ANKS1B, CNTNAP5, RUNDC3A, UBALD1, GRIA1, PDE1A, DLG2, SCN2A, L1CAM, ROBO3, FBLN5, NUDC, NFIC, PAX7, CBLN1, RPS6KL1, CEMIP, KIAA1549L, UNC5D, KIF5C, HES6, NUPR1, CELF3, PTPRQ, PLEKHH2, COL1A1, EPHX1, SLC18A1, ARK2C, S100A11, S1PR3, MMP17, LRATD1, TBX18, NPTX1, ATP2B2, DKK1, FGF14, FAM135B, PCSK1, TBX2, TGFB2, SLC7A8, PTPRO, DACH2, GPR19, GDAP1L1, AKAP6, ATP11A, C5orf58, NCAN, SLCO1A2, RPS16, GPM6B, NIBAN1, ABCA9, CDKN2B, INHBA, MUC19, DCC, ISM1, IER2, KCNB1, FOSB, TINAGL1, SHISA6, MYL9, IL33, PPDPF, CLIC6, PLXNC1
Column: pnas.2318740121.sd03.xlsx-NT2_shBRAT1_vs_control_28-Unnamed_4

Genes (12): SUSD4, DNMT3B, NPPA, GABRA5, CELF3, NRXN1, BAIAP3, CNGB1, FZD3, GRIN2A, GRIA1, GLRA2
Column: pnas.2318740121.sd04.xlsx-Sheet1-Unnamed_9

Genes (207): CHL1, RUFY3, GPRIN1, SCN2A, SEMA5B, PAK3, KLHL13, ACTL6B, PTPRQ, SCN3A, ROBO3, SLC16A14, SOCS2, MMP17, PPFIA2, GRM8, GABRA5, ST18, DIRAS2, LRRC17, DCC, PTPRO, MAP6, ALK, WDR49, GAP43, GNG3, KIF5C, GRIA3, XKR4, SLC1A2, PCSK1, SCG2, LIX1, CNGB1, TUBB2B, P2RX3, SHISA6, FSIP2, NKAIN1, POU4F1, KCNMB2, TBC1D1, IQCJ, TAGLN3, HPCAL4, POU3F2, CAMKV, GLRA2, SCG3, DKK1, GDAP1L1, CADM3, KLHDC8A, GRIA1, CDH13, CELF2, OLFM1, BRINP3, RAB3C, LIN7A, CRB1, PLPPR1, SHD, AP3B2, ROBO2, BAIAP3, SUSD4, CNTN2, ELAVL2, DLG2, SYP, ST8SIA3, SVOP, GABRB3, RFX4, STK32B, SLC18A1, PDE1A, GRM5, KIRREL3, AJAP1, KIF21B, SLIT1, CDK5R1, GFRA2, ARG2, SPOCK2, GRIA2, SYT4, NPTX1, RPS6KL1, AMER2, VSTM2A, ITGB4, LMO3, SLX1B, SYN3, INHBB, PAX7, NDP, RUNDC3A, S100B, HES6, NSG2, ADCYAP1R1, BRINP2, KCNB1, PTPN5, EBF3, CYRIA, SLC4A10, ARK2C, TMSB15A, C5orf58, CLVS2, TMEM178B, FZD3, INSIG1, DCHS2, NHLH2, CPLX2, NOVA1, SLC17A6, TMEM132E, TMEM196, NFASC, STMN2, FUT9, POU3F1, DNAH9, ANKS1B, SLC12A5, FSTL4, AKAP6, NPPA, TMEM151B, NRXN1, FRMD3, L1CAM, LRRN3, CORO2B, DNER, DBNDD2, PTPRT, RHBDL3, NCAN, CLVS1, HOXB9, GPR19, PHF21B, CNTNAP5, INSM1, SALL1, PPP4R4, MYT1L, LRP8, PCDH1, TBC1D30, RIMS2, DNMT3B, DGKI, NSG1, NKAIN4, LRRC7, ATP2B2, UNC13C, GRIN2A, SKAP1, SLC6A1, PLXNC1, KIAA1549L, PELI2, GPM6B, RBFOX1, DRP2, SCN1A, ATP8A2, LRATD1, MYCL, CAMK2B, XKR7, ST6GALNAC5, FAM135B, MAPK10, FGF14, ADAMTS16, PAK5, NRXN2, KCNIP1, BMPR1B, BAALC, GRM7, SRRM4, DCX, ECEL1, UNC5D, SORBS2, IGFBPL1, PRRT2, CBLN1, ZDHHC22, RGS17, ASIC4, ABTB3, CELF3, AMER3
Column: pnas.2318740121.sd05.xlsx-FCtable_shBRAT1_vs_control_28_s-gene_id; pnas.2318740121.sd05.xlsx-FCtable_shBRAT1_vs_control_28_s-gene_id_1

Genes (209): TBC1D30, FRMD3, EBF3, RHBDL3, PTPRO, RGS17, CLVS2, C5orf58, MYT1L, SYP, BAIAP3, SLC6A1, FGF14, HES6, BRINP2, MAP6, ADAMTS16, PELI2, PAK3, TMSB15A, ELAVL2, TAGLN3, SCG2, NOVA1, NDP, PHF21B, DCHS2, GRM5, SCN1A, CPLX2, ST6GALNAC5, SLC17A6, P2RX3, GRM8, BMPR1B, CDK5R1, GRM7, STK32B, SRRM4, CRB1, MYCL, STMN2, AMER2, BRINP3, SHD, RAB3C, BTBD8, DGKI, WDR49, POU4F1, SLC12A5, PCDH1, SALL1, KCNMB2, ROBO3, PTPRT, FZD3, DRP2, IQCJ, IGFBPL1, TMEM132E, PAK5, CAMK2B, DNER, LRRN3, HOXB9, DLG2, NKAIN4, FSIP2, ITGB4, ANKS1B, GPRIN1, TMEM178B, SHISA6, ADCYAP1R1, LIX1, GFRA2, PRRT2, GLRA2, PAX7, PCSK1, SCN2A, LRP8, PPP4R4, RBFOX1, XKR7, ARG2, ACTL6B, KIRREL3, GABRB3, LMO3, NCAN, NRXN2, CYRIA, CNGB1, S100B, LRRC17, DNMT3B, KIF21B, BAALC, UNC13C, MMP17, DKK1, NRXN1, RUFY3, NPPA, CHL1, SLC16A14, SVOP, KIF5C, TMEM151B, SYN3, HPCAL4, SLC18A1, TUBB2B, ROBO2, PRORP, CNTNAP5, AKAP6, GRIA3, CLVS1, SLX1B, SUSD4, LRRC7, RPS6KL1, ATP2B2, CNTN2, ALK, FUT9, FSTL4, DBNDD2, LRATD1, GPM6B, NFASC, RFX4, AMER3, SKAP1, KCNB1, AJAP1, L1CAM, NSG1, NHLH2, TMEM196, SLIT1, CORO2B, PTPRQ, GABRA5, TXNIP, PDE1A, UNC5D, TBC1D1, NKAIN1, MAPK10, SEMA5B, SLC4A10, SPOCK2, CAMKV, GRIN2A, ATP8A2, NSG2, GPR19, SORBS2, KLHL13, LIN7A, SCG3, SYT4, DIRAS2, DNAH9, ECEL1, RUNDC3A, GDAP1L1, INSM1, ST8SIA3, ASIC4, POU3F2, VSTM2A, SOCS2, INSIG1, OLFM1, KCNIP1, SCN3A, ZDHHC22, PPFIA2, CADM3, GRIA2, DCX, AP3B2, GNG3, SLC1A2, CELF2, ST18, INHBB, FAM135B, GRIA1, PLPPR1, ARK2C, POU3F1, DCC, CDH13, PLXNC1, KIAA1549L, XKR4, RIMS2, CBLN1, GAP43, CELF3, KLHDC8A, PTPN5, ABTB3
Column: pnas.2318740121.sd05.xlsx-FCtable_shBRAT1_vs_control_28_s-gene_name

Paper: PMC11161795
